Gene lists read by software from the paper's tables and supplementary files (Rummagene). Names were converted to human gene symbols, whatever the organism studied; row order is not kept.

Genes (1509): DTNA, PRKD2, STEAP4, LPAR1, TUT7, NFATC1, ETS1, PID1, ADAMTSL1, RNF152, RARRES1, COL4A4, CTNNBL1, IL18, SPC25, TMTC1, MFSD2B, FBXW7, ITPKB, EPAS1, MYO1B, LIMS2, ADAMTS7, ZNF536, EDA, CDH19, ADAMTS12, ANXA3, GRTP1, IL18R1, KIAA0232, CPNE4, GPM6A, FHL2, INSC, HEBP2, DSP, TTN, SNTA1, NMRK2, TMEM132B, PPFIA2, HSPB8, MAOA, CEACAM1, SOX5, RTN3, ACTA2, DENND2A, STOX2, MPP7, LRRC8B, ABCA9, HMCN1, CLMN, PLAAT3, SYT2, NRAP, BCAT1, TRERF1, BMPER, LY86, ANK2, CD200, NSD2, ERG, KIF13B, RNF149, SHROOM4, KCND3, HRH1, TPO, ETV1, TUBB1, HDAC9, ACTN2, PREX2, MYH10, DAPK2, PTK2B, MMRN1, PLEKHG1, TBX1, CADPS, PPARGC1B, LTBP2, MID1, KIAA0513, PLD5, RYR2, CRBN, AGBL4, CDC14A, H4C8, COLEC12, CASQ2, FLRT2, MSR1, FRMD5, PPP1R12B, LANCL3, PPP1R3A, PRKCB, GLOD5, FER, RBM38, TPM4, SLAMF6, DMD, SGCD, PDPN, ADAM23, LXN, KIAA1671, ZFHX3, LGALS12, ELOVL6, ARHGAP6, HACD2, F8, EFHC2, PTPRE, DNM1, ITPRID2, ST8SIA1, CD163L1, RALGPS2, ENTREP1, KANK3, SH2B3, RARB, CBFA2T3, KLHL4, ERBB3, RAP1B, CTIF, ARHGAP18, RBPMS2, PIEZO2, KLHL3, EZH2, SLC16A10, ACVR1C, PODN, EMB, MOGAT1, GTF2IRD1, MYO18A, PODXL, MAML3, CLIC5, ACSF2, FGR, FCGR2A, SLC5A1, MINDY4, BLK, SHC4, HOMER1, GPAM, EMILIN2, MLIP, VOPP1, FRY, PRKCA, MAPK4, EMC10, LMO7, PDLIM5, B3GLCT, FABP3, SHB, PDE8B, STAM, SMPX, PLCG2, ARHGEF26, FCRL5, MIS18BP1, PRKG1, CSAD, NDRG4, SLC7A6, SEMA3B, ALDH1L1, PFKFB3, SGCG, NTRK3, FLT1, ACSL1, CTDSPL, NCOA4, CTSB, TNFRSF21, NCALD, ST6GALNAC5, MGST1, SLC7A5, B9D2, PDZRN4, NTM, GALNT17, SERPING1, CSRP3, NPL, SCML4, PIK3R5, FBLIM1, EBF1, GRAP2, MUSK, ABHD16A, HOOK2, KCTD8, SYTL3, GUCY1A2, ADCY3, MPPED2, ITFG1, OTOGL, ST6GAL1, PFKFB1, PDZD2, HOGA1, CYYR1, TMEM178B, TMEM132C, NHERF2, PDE3B, PRKCQ, DCP1B, CDH13, CCL21, INPP5D, RNF157, ITGA4, MCF2L, ELOVL7, C1QB, MAP1B, CRYM, NFASC, STAB1, PRKAR2B, ITGAM, PITPNC1, NRCAM, SCARA5, SLPI, FBXO32, CTSS, DOCK10, TAF11, GTF2B, YIF1B, GATA4, CD96, ERICH1, ABHD2, ASB2, FZD4, PEBP4, TRAF5, SLC6A6, TNNI3K, ITGA2B, PEAR1, PLA2G4A, PDE1C, NRG1, CRYBG1, SAMSN1, TNIK, FCGRT, JAK2, RIOK3, TRHDE, TMEM87B, BLTP3A, TFEC, RTN4RL1, FIGN, SLA, PCDH9, DCN, MTUS2, SHROOM3, SMTN, PDE4D, SPI1, SIK2, MET, CHRM2, ADIPOQ, TRIM13, TRDN, CNTN4, CSF2RA, GINS3, MKRN1, ANKS1A, SNTG2, SLC35F1, GFPT2, PITPNM2, DPF3, VSTM2L, NRXN3, MYOCD, DUSP4, PLIN1, EPB41, FLNA, RPS6KA5, TOGARAM2, SLC1A3, TMEFF2, ADAM28, NEXN, SPATA13, IKZF1, ALDH1A3, ACSS2, TET2, JARID2, SUSD1, KCNMB4, TBC1D15, BLZF1, CPEB4, CCDC3, ANO5, ZNF451, USP42, USH2A, LPIN1, PALM, TRPC4, CRISPLD2, EGFL7, NEK10, IRAK2, SIRPB2, TTC7B, DAAM2, OSBP2, MREG, XAF1, LRP1B, SLC38A11, PROX1, AP2A2, SEMA3C, TMEM71, KLHL24, SPTB, MS4A4A, CMTM8, LDB3, MAPRE2, TAFA5, PLCE1, BICDL1, RAPGEF1, SHISA9, PLA2G2A, MMD, LPAR5, AKAP19, MAPK10, PPP1R13B, KCNJ3, CAP2, TRARG1, BMP6, COLQ, ACACA, PIK3CB, SLFN12L, CCDC88C, ADGRF5, KCTD1, SNRPN, FN1, GPRIN3, KCNIP2, HSH2D, NT5C3A, SLCO2B1, SLC8A3, LRRTM3, OSBPL6, OGFRL1, DYRK1A, CTR9, COL4A5, PTPRC, SMIM12, FILIP1, PIK3CD, RAB11A, ZBTB46, MLXIPL, HLA-B, TLR4, TAL1, PBX1, RAPGEF5, AOAH, CMIP, NMNAT2, DOCK9, NEGR1, TLR2, ZNRF1, EMCN, PECAM1, THSD7B, CD9, TC2N, CDH11, TSPAN5, ITIH5, TSPAN32, ADARB1, RASGEF1C, SYTL2, ING5, TNFSF14, TRMT9B, KCNE1, KEL, VWF, GDAP1L1, CORO2B, JAK3, FAM89A, PTPN13, TNNI3, PAPPA, COL6A3, AGPAT2, SLC4A4, PARM1, FYN, IGSF21, TMEM156, RGS18, RHOH, TXLNB, FGD2, SLC41A1, EPB41L1, RASSF4, PTPRM, KIF26B, CPM, RNF103, TGFBI, KYNU, CLDN1, PDK1, LRBA, ATP10A, ADAMTS3, RASGRF2, TPST2, TLL1, DOK6, FHOD3, IL7R, LGI4, COL27A1, FBXO40, CD163, STK10, PDE3A, ATP8A1, MFAP3L, ATP2C1, SLC37A1, OTULINL, CNTNAP3B, KYAT3, ZNF423, NGF, STX3, ANO2, PLS3, VIT, TMEM182, PLIN5, TRIM24, SCN5A, KCNN2, SLC19A3, FABP4, PLOD2, FBN1, ALPK3, GP6, PIK3AP1, STK38L, SMAD6, ARHGEF12, PCDH7, PTH1R, ERN1, CDK15, ALOX5, PROSER2, CDH5, KIFAP3, RCOR1, TMEM91, SACS, SYNE2, CORIN, BTNL9, LAT, DYSF, EPHA5, MACROD2, POU2AF1, DGKE, TRAF3, BACH2, PPP1R15A, PACRG, VWC2, MYLK, SYTL4, ARHGEF18, RYBP, TMEM255B, MKNK1, RCL1, GPT2, PHTF2, MPP3, EFCAB13, PTPRB, SPEG, KIF2A, RASA3, CMTM6, ITGAL, ZBTB7C, EBF2, COL4A3, SLC12A2, SYNDIG1, ITPR1, PXDNL, PATL2, BTK, MYPN, PPP1R9A, ROR1, DOCK5, ABCC9, PC, CDH20, GNA14, TBXAS1, GALNT18, ELK3, ZZEF1, BLVRB, LYL1, GRIP2, DLC1, NEBL, CORO1C, RUNX2, BCO2, MYOM2, SLC11A1, PPP1R16B, TWIST2, PPM1E, TJP2, ASS1, LSAMP, LRRK1, MYOM3, ITGB8, MPIG6B, FAM20A, PRKX, DIPK2B, OXNAD1, PAWR, PALMD, TBC1D14, IKZF3, MRC1, MERTK, PPP2R2B, TNS3, ACER3, GUCY1A1, H2BC5, FLI1, DDX60L, TOX, TEC, MYOZ2, GPD1, HPGD, STK32B, KCNMB2, CIDEA, ARAP2, PTPRQ, IQGAP2, CD247, AFF3, RHOJ, CCDC80, MTURN, ESRRB, SGK1, RAP2B, NTN1, TRIM58, ARL8B, GABRB3, MS4A6A, DNAJC6, ABCA6, ANK1, TNFAIP8, SEMA4B, RASIP1, TENM2, HCK, RHBDL3, WASF1, RBPJ, CFD, AIFM2, AOX1, PDXK, C21orf58, PALD1, CACNB2, LMOD1, ALDH1A2, SLC8A1, KCNQ3, SLC2A9, CNKSR3, GABRE, PIK3R3, GREB1L, MYH6, PSD3, CNN1, AQP1, KIAA1549, NT5M, NHSL1, ENPEP, PDLIM7, CPVL, H2BC11, PDZRN3, SEMA4D, SAMD3, PIP4K2A, DPP6, PDGFRB, PPP1R14C, ADCY4, MLXIP, PIGC, PTK2, KLHL42, ACO1, DPY19L2, ABCC4, SDK1, RASSF2, OBSCN, CAVIN2, ANKRD28, H2AC6, RALYL, CCDC141, IGF2BP2, CAMK2B, STRBP, CAB39L, ITGA6, PARD6G, SRPX2, CATSPERB, ANKRD33B, GPAT3, ARRB2, RBM47, RASSF8, EPHA7, CTNS, ARHGAP44, TRPM4, PCOLCE2, COL19A1, CLEC2D, ITLN1, DOCK8, ACTG2, CD226, HECW2, BCL2, RASGRP3, KREMEN1, FRMD6, THBS1, LYVE1, SHMT1, NCAM1, PLIN4, COL14A1, RUFY1, NIBAN1, CR1, PGM5, SNCA, PHACTR1, ACTN1, PTPN20, SGPP2, LDLRAD3, RAPGEF2, NOX4, MBTD1, CADM1, SLC16A12, SORL1, STXBP2, CTNNA3, COBL, STK11, NOTCH3, IL1RAPL2, RAP1GAP2, EZR, COL24A1, ERBIN, HTT, ALPK2, CFH, AKNA, DAB1, PDE4B, RGS3, FYB1, TMEM44, MINK1, KCNMA1, ARHGAP10, VIPR2, SLCO2A1, WNK2, LYN, CYB5R4, VSIG4, PGM1, LRRC39, EDIL3, TNC, CACNA2D3, SCD, C7, ITGB3, CALD1, IL1R1, PZP, ASAP2, STAT4, STK33, C2CD2, NR2F2, ECE1, ZNF778, PTPRJ, PPP2R3A, PRXL2A, PNPLA2, SLC22A23, ARAP3, PTPRZ1, SLC39A8, RTN1, NALF1, RRAS2, PCK1, TEK, RNF144B, HCN1, OSBPL10, RBM24, CNTFR, KIRREL3, NDRG3, KIFC3, ITK, SPECC1, SORCS1, DENND4A, PCNP, ATP8B4, ANKS1B, THSD7A, PSMA1, EHBP1, STIM1, TMEM38B, ABCD2, KCNIP1, CLEC7A, ELAPOR2, PPP2R1B, MYO5B, KLHL7, SYNPR, DACH1, NHS, MCTP2, NEB, FSD2, EEIG1, RETREG1, PLSCR4, PRKCH, DCLK1, DAAM1, F13A1, BMX, ZNF117, ERC2, DIPK1B, HS6ST1, PCED1B, AQP7, ENG, HPGDS, RNF125, MFN2, CYB5A, REST, NABP1, TENM3, MLF1, PDCD10, NOVA1, PDE2A, SAMD4A, LRRTM4, TTLL7, SEMA3D, NCAM2, PELI2, PRR5, PRG4, PPARG, MYBPC3, SORBS1, ATP1A2, ARHGEF17, FGF13, PDGFRA, WARS1, ATP6V0A2, PPP1R42, LIAT1, MFAP5, DNAH11, IP6K1, CNOT6L, LAPTM5, KLB, MYL7, ABI3BP, PPM1K, ACOX3, STXBP5, MAX, NTNG1, PCSK6, SGK2, PLEKHF2, RGS6, KCNT2, RERG, PLCXD3, DHRS3, SQSTM1, EYA4, ZNF175, NALCN, TECRL, NTF3, FMN1, VAV1, SKAP1, TTC39C, CPNE5, MEDAG, TRIM54, TLN1, SUGCT, GYG2, HACD1, CADM2, SEPTIN11, UNC13D, NAP1L1, REEP1, GPA33, NCK2, DDAH1, CARMIL1, CREBRF, SEC14L1, PDLIM3, MAP4K5, GATA1, SIGLEC1, RAMP1, LDB2, RILPL1, NOTCH2, CDH23, FPR3, LIMS1, RAB31, ABLIM1, NXN, MYO1F, FAXDC2, COL28A1, NKAIN2, KLHL23, ACO2, TPM2, CCND3, ZC3HAV1, ERBB4, ASB15, SLC18A2, CPAMD8, DMXL2, CASP8, FASN, CD53, LCP1, E2F3, EGFLAM, MADD, SFRP1, SLIT2, FNBP1L, SPARCL1, CYP2J2, ATP9A, EFEMP1, YAP1, SRGN, HCLS1, MCTP1, SFMBT2, XK, RAMP3, PRELID2, TBX5, L3MBTL4, ICA1, ITGA9, RFTN1, ZNF385B, RNF150, CDC42SE2, SLC27A6, SCN7A, THEMIS, SGSM1, MYH7B, ACVR1B, IGSF9B, KCTD20, NDUFAF6, TRIM55, FBLN1, DENND2C, PTGER3, POU2F2, ASTN2, SLC2A3, ARHGEF10L, TMEM164, RALGAPA2, TAGLN, ANKRD1, AR, P2RY1, SSX2IP, ATP1A3, LRP12, WDFY4, SYK, H3-3B, DKK3, IL1RAPL1, AIG1, BET1, ADCY7, MYRIP, CLTCL1, CASZ1, CA2, PIP5K1B, ASB18, PKHD1L1, PBX4, GPM6B, SLC38A1, GHR, ACRBP, RGS13, RIPOR3, ERI2, ADPRHL1, IL7, CIDEC, CSF1R, PPP2R5C, FRMD4B, HTR4, FHIP1A, ANKRD44, ARHGAP45, BMP2K, CGNL1, TSHZ2, HDAC5, MAST4, PPARGC1A, CTNND2, GRAPL, KCNK1, EIF2AK1, ADIPOR2, MTHFD1L, EPB41L4B, PTPN3, SYNPO2L, PTGS1, NCKAP5, LARGE1, MYH14, RBPMS, PLXNA2, GLCCI1, CHRM3, GLYATL1, ZNF608, ARHGAP29, MS4A4E, HP, LMCD1, RIPOR2, DAPK1, EPS8, RETSAT, HNMT, PLTP, IRAG1, RGL3, THSD4, VAV3, CYBB, ADAM12, IL6R, GAS2, CRLS1, RBFOX1, PLPP7, KLHL29, CCNYL1, ARHGAP42, ACOT11, GMPR, GTPBP2, F2R, TMEM163, FRAS1, RNF207, CSDC2, PAG1, RDH11, ARHGAP20, SVEP1, TENM4, SLC7A2, GULP1, POPDC2, MRAS, KAT2B, TXK, IL10RA, CAND2, GNG7, LRRC2, ADRA1A, LNX1, SEL1L3, EPHA3, MYL4, CKMT2, EVL, KALRN, MAP3K5, PCBP3, SLC22A3, P2RY8, ZFPM1, CHST8, PTPRF, ESAM, GALNT9, SYNM, PDE4DIP, ATP2A3, MEST, CLIP2, RHD, TNNT1, ANGPTL4, GOT1, MAF, UIMC1, BCL11B, CABLES1, RHBDF2, FAM78B, STK4, TMEM135, ANK3, SPHKAP, KLHL31, EGF, AHR, ARL15, LTBP1, PPA1, LAPTM4B, RGS9, CDHR3, ST6GALNAC3, MROH7, MME, USP6NL, TBC1D4, KIAA1217, ANO6, ANTXR1, TSPAN18, NLGN4X, SGMS2, CHST15, DLGAP2, PYGB, ARHGAP15, FGD5, BMPR1B, DNAJC9, BCR, CACNA1C, ESRRG, RESF1, WWC1, MYCT1, MYO18B, NEURL1B, FLT4, PPFIBP1, RAB27B, ACACB, TRIM14, PTGIR, PREX1, PLXNA4, FAM107B, VKORC1L1, ADGRL2, DENND3, FAT3, OSBPL3, NCKAP1L, TFPI, RGL1, POLR2F, CYFIP2, ACSL4, ENAH, GSG1L, ACLY, PARP4, NEDD4L, TBX20, AMN1, PYHIN1, PRDM16, CHL1, DIP2A, ROR2, CHST11, GRIK3, APMAP, ME1, MYBL1, LCP2, CFB, SULF1, P2RX1, ARID1A, ADGRL4, TPP2, FOXO1, NPNT, NOSTRIN, STON2, SPON1, CLMP, FBLN5, LIFR, CEMIP2, AKAP6, PALLD, SLIT3, SRL, PRUNE2, UNC45B, TPD52, NFE2, ACSM3, ANO1, ITGA1, PARD3, COL21A1, MLPH, GJC1, KCNAB2, ITGA8, SORBS2, RCAN2, CDH2, TMBIM1, SLC66A2, ZNF710, ADGRB3, MYLK3, C3, TGFB1, CCSER1, BANK1, ST8SIA4, CDKL1, ITGA7, NRG3, SYNPO2, USP15, MACO1, KCNQ1, APBB1IP, DCTN2, ADAP2, ADGRE5, PNPLA3, KIF21A, SHANK3, ADCY5, NRXN1, CPXM2, CTTNBP2, EPHA4, LAMA3, DNM3, F3, MAD2L1BP, NRP2, H3-3A, ABLIM3, KDM7A, ATP2A2, TIMP1, MUC16, NOL4L, AKAP12, TNNT2, UBR4, HAS1, PRSS48, CPA3, SVIL, RBBP6, MEIS1, BCL2L1, MOB1B, CCDC85A, GAS2L1, NKAIN3, ALCAM, LIPE, ANKRD55, MITF, THEMIS2, SULF2, GRIP1, GPD1L, ZNF24, LVRN, ZBTB11, PKP2, ACSM1, PLA2G5, HMCN2, RELN, ADAMTS9, TOP1, KCNIP4, BEND7, TAB2, JPH2, MARCO, USP28, DIAPH1, LRRC1, BICC1, SIPA1L3, SCN9A, AMD1, GPRC5A, CALCRL, LRRC7, INPP5A, MYH11, EPHB4, RPGR, AFAP1L1, ADH1B, PHKB, GRB10, PDE1A, KAZN, SLC4A3, STRIP2, ETFA, HEMGN, GPC5, NOTCH4, RGS5, PDE9A, DGAT2, APOL6, IGF1, DOCK2, FRMD3, ITGB4, LPP, UBE2F, CACHD1, STRN, GPR155, SMAP2, PRKAA2, C1R, RYR3, FAM149B1, RBM20, CBL, SLC20A1, SLC24A3, SPATA6L, XKR4, SERPINE2, CNST, HSPA12A, SAMD12, CMKLR1, XPNPEP1, SMYD1, HHATL, PSTPIP2, B4GALNT3, ATP1B1, TPRG1, SELENOP, PTTG1IP, CASP3, CARD11, SP140, SH2D3C, KLHL5, BIN2, TM4SF1, HERC1, ZNF385D, MYOF, TWSG1, SLC44A2, TET3, POSTN, KLHL6, FGF12, SH3RF2, BNIP2, ELMOD3, VCL, ADGRL3, FBLN2, GRIK2, DGKD, RABGAP1L, DSCAML1, MECOM, DGKG, EDNRA, TMEM40, NEDD9, TPM3, SEMA3A, RAB20, GDPD5, TNFRSF19, TACC2, TRIM63, PPP1R13L, TRABD2B, PECR, VPS37B, LPL, STAT5A, MBP, SEMA6A, GNAQ, BACE2, STAMBPL1, MRC2, DAPP1, ZNF431, ABCA10, KIT, GRK4, SEMA5A, NAMPT, TTYH3, HK2, PARP8, ZMYND8, SIPA1L2, EML1, SMAD1, LMOD2, ABCA8, MGLL, SLC43A2, PDE7A, CPLX3, ITGA10, LIN7A, NLK, RGS10, DOCK3, MYOM1, RSRP1, CMYA5, FBN2, PRKAG2, CPT1B, ELN, SLCO5A1, RAI14, LIMK2, LMAN1L, SGMS1, ST8SIA6, ZNF831, CDK18, CAMK4, UAP1, VEGFA, INKA2, TOLLIP, PRIMA1, SLC41A2, ARRB1, SAMD5, HPSE2, RCSD1, GRK3, VSTM4, DERA, NWD2, AACS, PAM
Column: 41467_2024_54296_MOESM6_ESM.xlsx-GlobalMarkerGenes_V1_clust0_12-Supplementary_Table_03_Marker_genes_by_cell-type

Genes (1513): GPM6A, SEMA4B, KIAA1549, IL6R, GAS2L1, AP2A2, TWSG1, CGNL1, GALNT18, ADGRL2, GRK4, CIDEC, PLD5, ASB15, VSTM2L, UNC45B, PGM1, CORO2B, LPIN1, NDUFAF6, SIRPB2, ATP6V0A2, NGF, SH2B3, POPDC2, KIAA0513, PARD3, XK, TPP2, TUT7, PCDH7, MLXIPL, EFCAB13, ITGAM, SLC35F1, ABCA10, STK4, CMTM8, WDFY4, KLHL29, MFAP3L, RNF207, GPC5, NT5M, POU2F2, UAP1, TRAF5, SLAMF6, CD163L1, ELAPOR2, PTPN13, MTUS2, GNG7, COL19A1, SEC14L1, PBX1, STXBP5, ZNF385B, HTT, ALCAM, BCL2L1, CBL, CLMP, IL10RA, BEND7, PPM1E, GJC1, TENM2, NEDD9, SLC8A3, TPM3, ASB2, CD200, PALS2, PLCXD3, NALCN, TPD52, DDAH1, COL6A3, ARID1A, STRBP, DGKE, PLXNA2, ZNF423, PALLD, PLAAT3, PROX1, LRRTM3, HOOK2, ZNF385D, SPARCL1, HEMGN, SPATA6L, CKMT2, GPT2, NEGR1, YIF1B, PLCG2, ITGA9, TNFSF14, SERPING1, BLK, CLIC5, CRYBG1, CCSER1, TLR4, RBFOX1, ACVR1B, RNF149, DOCK3, PPP1R16B, ADGRL3, TRIM14, PROSER2, HPSE2, CYBB, FAM107B, MYOM3, ELK3, PRDM16, LYVE1, LCP2, TLL1, MOB1B, TNIK, RAP1GAP2, STK10, TEK, RELN, FCGR2A, PITPNM2, COL21A1, GPRC5A, FGF12, H2BC4, PLIN1, EVL, CSF2RA, TSHZ2, PDXK, PPP1R14C, IL18R1, HSPB8, RGS6, SGCD, FHL2, CARMIL1, PRKD2, LAPTM4B, ARHGEF12, ERG, TAL1, RFTN1, NWD2, PRKAR2B, CTNNBL1, PDE4D, CATSPERB, LAMA3, FBLN2, JARID2, CYB5A, TMEM178B, LCP1, DCP1B, CEACAM1, BNIP2, PIK3R3, REEP1, CAB39L, ERBIN, RGL3, CNTN4, HCLS1, HSH2D, TBX1, MPIG6B, NDRG4, KALRN, TMEM156, RBBP6, H4C8, ATP2C1, USP15, SLC41A1, PIP5K1B, INSC, STIM1, NTNG1, AOAH, SIGLEC1, SULF2, TC2N, LRRK1, AQP1, TRIM54, DMXL2, EZH2, FRMD4B, CSF1R, PTPRF, P2RY8, MINK1, CYP2J2, TMEM91, DGAT2, SNCA, TOLLIP, CNKSR3, NFASC, ZMYND8, CEMIP2, NDRG3, SUSD1, FCGRT, ARAP3, GDPD5, IGSF21, BCR, CDH19, PPP1R13B, TTC7B, POU2AF1, SLCO2B1, DUSP4, RETSAT, PLA2G4A, GATA1, TPM4, SPHKAP, H2BC11, SLIT2, LYL1, PTPRJ, TMEM71, MEDAG, VAV3, GUCY1A2, PELI2, PAPPA, MAML3, KCND3, PCNP, CTTNBP2, PTPRB, DTNA, SLC8A1, CTSS, MAP4K5, KCNMB2, ACTN2, MACROD2, AR, MLXIP, PPP1R12B, MYO5B, TRIM24, PLCE1, ALPK3, FAM20A, BMPR1B, CRBN, ARAP2, B4GALNT3, NEXN, NCAM2, FLNA, RBPMS, NOL4L, KIFAP3, MCTP2, DLGAP2, RAMP3, FLT4, KLHL24, NSD2, PSMA1, CTNS, RIPOR3, ABCC4, DNAH11, RHBDF2, ARHGAP42, KCNMA1, TRDN, L3MBTL4, STK32B, TSPAN32, STOX2, PDZRN3, PALM, SNTG2, SOX5, CHRM2, RUNX2, ATP2A3, PID1, PLOD2, SNRPN, DAAM1, CCDC141, SCN5A, ATP9A, MLPH, CYFIP2, USP6NL, ABHD2, RIOK3, KIF2A, NOTCH3, USP28, KIAA0232, EGF, PRG4, KIAA1671, PSD3, E2F3, MEIS1, NRG3, ETV1, ZNF451, ROR1, ZFPM1, MTARC1, PFKFB1, NOTCH4, PIK3CB, FIGN, DPF3, ADAM23, PPP2R2B, NFATC1, GALNT17, FAXDC2, ADARB1, CA2, GRIK3, XAF1, ZNF710, COL14A1, IRAK2, MSR1, RASA3, ZNF24, ZNF608, UBR4, CNST, PITPNC1, DGKD, NOSTRIN, IP6K1, MAST4, NAP1L1, RGS18, ETFA, FLRT2, BMP2K, FHOD3, FBXO32, B9D2, CAMK4, SLC11A1, NCKAP1L, ANGPTL4, FRAS1, AFF3, KIAA1217, TRIM58, CCDC85A, CPVL, MIS18BP1, SLA, DSP, STK38L, CLMN, MFN2, IQGAP2, SHC4, GPM6B, LAT, BMP6, DAAM2, CTDSPL, MECOM, ENTREP1, NRAP, GRK3, C21orf58, IKZF3, PCED1B, EMILIN2, PARD6G, SP140, RALGAPA2, PTPN20, LDB3, PRIMA1, TBC1D4, TUBB1, NEBL, EYA4, ZBTB46, SHROOM3, SCN7A, EFHC2, ANKS1B, ENAH, SYTL4, DPY19L2, ARHGAP29, ITPR1, PPP1R9A, ADAMTS3, CCDC3, CNTFR, CACNB2, DAPP1, KCNIP4, FGD2, IL7, ESRRG, PDE4B, TET3, TBC1D14, SLPI, NCAM1, COL27A1, GRTP1, DOCK9, KCNIP1, SLCO5A1, EPS8, PIK3R5, SEMA4D, HSPA12A, STRIP2, PECAM1, ADGRB3, PDE7A, FABP3, KCNAB2, MYH14, CDC14A, GREB1L, LIFR, DENND2C, TAF11, DOCK2, IL1RAPL2, PPARG, SEPTIN11, SH3RF2, RARRES1, CMKLR1, LIN7A, TENM3, FBLN5, ADH1B, TRIM13, GULP1, SYNPO2, KLHL6, CMIP, ADCY5, CLEC2D, KIF13B, PDLIM7, MS4A4E, MYBL1, PTK2, CTR9, HRH1, HP, RHBDL3, SFMBT2, COL24A1, DAPK2, TOX, LIMS2, GMPR, CIDEA, TMEM163, CD163, BLZF1, CLTCL1, DOCK5, LMCD1, RBPJ, ERICH1, ADGRF5, BLTP3A, RAB27B, STAB1, NLK, MFAP5, PEBP4, SLC2A3, SLC27A6, CHRM3, EPB41, ARHGEF26, PIEZO2, HDAC9, RBM47, EEIG1, SLC1A3, CLIP2, ARHGEF17, SHB, ACSS2, LRP1B, GPD1, CYYR1, TMEM255B, KIRREL3, RBM38, KIFC3, STAT5A, MKRN1, CDH13, COLEC12, RAP1B, FSD2, CFB, DNM1, ABCC9, LRRC2, C1QB, SAMD5, ACO2, TMTC1, STAMBPL1, GRB10, ADGRE5, CCND3, VKORC1L1, DKK3, NFE2, LRRC8B, ITIH5, TSPAN18, AFAP1L1, BTNL9, FZD4, DPP6, MRAS, DACH1, RHOH, NHS, SIPA1L2, PECR, PRKAG2, CDK15, ANXA3, BCO2, UIMC1, CMTM6, TACC2, PCK1, TSPAN5, PDCD10, VEGFA, ST6GAL1, ARL15, ICA1, LMOD2, ACTA2, FRY, TLN1, ACTG2, NEDD4L, LRRTM4, PODN, ITGA8, PTTG1IP, CFH, SPECC1, BMPER, DHRS3, CTIF, GPAT3, NEK10, YAP1, ABCA8, ACOX3, SMAP2, ADPRHL1, DGKG, SFRP1, DIPK2B, EGFL7, TRIM63, FAM78B, FER, STAM, PACRG, RCSD1, KCNK1, ANKRD55, MYRIP, ASTN2, MYH6, SERPINE2, PRKCQ, RNF150, LGI4, GDAP1L1, MYO18A, LIAT1, PRKG1, TBC1D15, FLT1, IL18, KLHL42, FN1, RASIP1, PDGFRA, MFSD2B, KCNE1, RILPL1, RBM24, LVRN, ZNRF1, NT5C3A, ASB18, SHANK3, ZNF778, HOMER1, HACD1, MMRN1, SYNM, MKNK1, MLIP, SLC6A6, MYOZ2, PPM1K, KCNQ3, ZNF175, ALPK2, IGF2BP2, LMAN1L, OSBPL10, SLC5A1, ME1, ACLY, CAMK2B, MAPRE2, CSDC2, PLTP, HOGA1, GTF2IRD1, MYH11, RTN3, SLC7A2, IL1R1, PNPLA3, ABLIM3, CHST8, HK2, NCOA4, ADIPOR2, SLC4A3, PRUNE2, RAB11A, PPP2R3A, ADAMTS12, SEMA6A, MUSK, KREMEN1, TRHDE, GPD1L, DENND3, EHBP1, VOPP1, HS6ST1, PDLIM5, MYCT1, GALNT9, CADPS, CAP2, SYTL2, VWC2, EMB, SMIM12, THEMIS2, TMEM44, NMRK2, TNNI3K, GRIP1, CACHD1, EML1, FGF13, DNM3, XPNPEP1, PLXNA4, GUCY1A1, CDH20, PDE3A, MYOF, FBN2, ATP1A2, KIT, STYXL2, CLDN1, ACSM1, FCRL5, FOXO1, FRMD3, AACS, ABCA6, XKR4, B3GLCT, CD247, RAPGEF1, INKA2, CPLX3, CNN1, MARCO, IL1RAPL1, RYBP, BLVRB, LRP12, RASGEF1C, SLC7A6, ACSL4, SHMT1, THSD7A, FPR3, ITGA7, THEMIS, C2CD2, RAMP1, KCNIP2, VIPR2, BACE2, TTYH3, TRPC4, ARHGAP10, CBFA2T3, ALDH1L1, CCNYL1, RRAS2, EPHA3, SGMS2, ALDH1A2, SEL1L3, KIF26B, GLYATL1, MBTD1, CCDC80, CPNE5, ARHGEF10L, LAPTM5, PKHD1L1, RAPGEF5, EBF2, PKP2, RCAN2, PRKX, LPAR5, SYNE2, CHST11, TPST2, EPB41L4B, ACTN1, PDK1, AMN1, POLR2F, SVIL, ADIPOQ, RGS10, RAPGEF2, BCAT1, OTOGL, MCTP1, NKAIN3, FBLIM1, SEMA3A, RYR2, MMD, PNPLA2, NTRK3, GHR, SYTL3, ST6GALNAC3, PDGFRB, TNS3, FILIP1, NIBAN1, CHST15, CDC42SE2, COLQ, FRMD6, KCNQ1, MYO1B, SLIT3, SLC37A1, RDH11, SMYD1, PTH1R, MERTK, PPP1R3A, SACS, GLCCI1, ACER3, ITGB3, ANKRD28, PPARGC1B, LTBP2, TTC39C, RASSF4, ST8SIA6, RASSF8, ADCY4, CORIN, ACOT11, SAMD4A, FAM89A, JPH2, GABRB3, FLI1, GP6, IRAG1, ABCA9, SLC44A2, ITFG1, ST8SIA4, MAF, MYL4, HLA-B, PTPN3, ADCY3, CARD11, RAB31, KEL, RNF157, GPA33, SLC16A12, ANO1, NHERF2, PTPRE, CADM2, RESF1, SLC12A2, IL7R, RNF152, TAFA5, PLEKHF2, WNK2, SVEP1, HCN1, OSBPL6, SULF1, ANK1, EPHB4, PCOLCE2, ITGA2B, BTK, MREG, COL4A3, ATP1A3, OGFRL1, MGST1, JAK3, LPP, GATA4, SYT2, FYN, DCLK1, PREX2, SLC38A1, ESRRB, GRIK2, ITGA6, PSTPIP2, PPP1R15A, VCL, PIK3AP1, PYGB, PTGIR, MUC16, BET1, KYAT3, PRSS48, GOT1, GYG2, PPP1R13L, COL4A4, MYO18B, H3-3B, VWF, NR2F2, ARRB1, ALOX5, MEST, SCML4, EDA, ARHGAP15, ANO2, PLA2G5, CNOT6L, AIG1, LYN, COBL, OXNAD1, ANTXR1, BICC1, KANK3, TRPM4, GPAM, KDM7A, SYNPR, SPI1, MYH7B, AKAP19, NOVA1, ABI3BP, KLHL4, RCL1, MAD2L1BP, EMCN, NTM, CORO1C, AOX1, LIMK2, ABCD2, BCL11B, TNNT1, MINDY4, AQP7B, CPT1B, CACNA2D3, STRN, NRXN1, ELOVL7, SAMSN1, MROH7, LXN, TMEM40, RAB20, OSBP2, PDPN, CD96, SGMS1, LGALS12, CASP8, ERI2, GRAPL, KLHL7, TAB2, HPGDS, TNFRSF19, SHROOM4, VAV1, ELMOD3, SLC24A3, UNC13D, TRMT9B, PDZD2, AKAP6, RNF144B, SYNPO2L, EPHA5, TMEM132C, ATP10A, DCTN2, SSX2IP, AQP7, TRABD2B, ADAP2, KCNJ3, CDH2, CPNE4, SGCG, KYNU, SIPA1L3, IGSF9B, SYK, MBP, ZNF536, CD226, PGM5, NLGN4X, INPP5D, CTNNA3, UBE2F, CDH11, RBM20, PPP2R5C, CASZ1, NPL, ARL8B, PPP1R42, VSIG4, C7, EIF2AK1, PHTF2, PCDH9, PRKAA2, NABP1, RASGRP3, MS4A6A, ARHGEF18, SIK2, LRBA, TM4SF1, GNAQ, ANO5, OBSCN, LPL, LDB2, THSD4, ITGAL, CSRP3, MYL7, EZR, PLIN5, MPP7, EPHA4, DIAPH1, CPAMD8, SYNDIG1, ARRB2, PAG1, NXN, BMX, H3-3A, ADAMTS7, HECW2, CADM1, DOCK8, PARP4, ACACA, AGBL4, PHACTR1, PLPP7, SLC4A4, PPFIBP1, TTN, KIF21A, GAS2, SGSM1, MLF1, RAI14, SPATA13, JAK2, RGL1, BANK1, ZBTB7C, CDHR3, SUGCT, FASN, PARP8, PPFIA2, PAM, CCDC88C, TFEC, AMD1, MAOA, SDK1, MPPED2, SRPX2, CTNND2, PTK2B, KCNMB4, ARHGAP6, PIK3CD, CD53, LIMS1, STXBP2, ITGA1, TLR2, SLCO2A1, ETS1, F8, CTSB, SLC22A3, ARHGAP20, PDE1C, ITGB4, KCNT2, MYLK3, MS4A4A, DYSF, PTPRQ, TNNT2, TOGARAM2, RALGPS2, EBF1, SLC20A1, KLHL31, CR1, TNC, ADGRL4, PRELID2, LSAMP, PARM1, PAWR, SRL, SCARA5, DDX60L, TMEM87B, ING5, SGPP2, FBLN1, CD9, ZFHX3, PPA1, STAT4, ACSF2, GABRE, RPS6KA5, TMEFF2, EGFLAM, ATP8A1, PRR5, MRC1, FBXO40, HPGD, PDE1A, LIPE, MYLK, MAX, REST, ITLN1, ZZEF1, WASF1, PLIN4, SAMD3, ERBB4, MAP3K5, MGLL, PDE2A, CASP3, INPP5A, EDIL3, PLS3, IKZF1, SLC39A8, RGS9, CPXM2, DAPK1, ALDH1A3, ADCY7, RERG, LMO7, HACD2, SORCS1, NCALD, PALMD, LY86, KLHL5, HMCN2, CPA3, DAB1, FNBP1L, TNNI3, MTURN, COL4A5, DIPK1B, TEC, TMEM182, AKAP12, ACSM3, ATP1B1, SLC22A23, PDZRN4, TMBIM1, MYOM2, SORBS2, CNTNAP3B, KCNN2, ITK, SLFN12L, P2RX1, ARHGAP44, RAP2B, SLC38A11, RGS13, TFPI, RTN1, PDE8B, ITGB8, NRP2, SEMA3B, LNX1, SPTB, STX3, CPM, ACSL1, SLC2A9, TET2, CSAD, DLC1, ANKS1A, PREX1, GNA14, ZNF431, DOK6, DCN, ITPKB, ZC3HAV1, DMD, NAMPT, GTF2B, PDE3B, SMPX, LMOD1, RPGR, HNMT, TRERF1, NHSL1, ACRBP, IGF1, C1R, BACH2, PATL2, ERBB3, CABLES1, LRRC7, GRIP2, SLC19A3, BIN2, PTPRC, ERN1, WWC1, RBPMS2, SPON1, LDLRAD3, TENM4, PRKCH, FHIP1A, ACACB, HHATL, LRRC1, DOCK10, MACO1, TMEM38B, SPEG, ST8SIA1, ITGA4, ERC2, TGFBI, SH2D3C, ACVR1C, DNAJC9, TRAF3, FABP4, SELENOP, RNF125, RHD, ATP8B4, TRIM55, PPARGC1A, VPS37B, SLC18A2, ANK3, ASAP2, KLHL3, NMNAT2, F2R, MYPN, ADAMTSL1, RALYL, NPNT, BCL2, CDKL1, MET, ELOVL6, PZP, CMYA5, SQSTM1, ENPEP, AGPAT2, SMAD1, PLA2G2A, ECE1, ROR2, DIP2A, CALCRL, FYB1, RABGAP1L, TJP2, THSD7B, H2BC5, CPEB4, SGK2, MYH10, DERA, RARB, SMAD6, STK33, MADD, FRMD5, EDNRA, FBN1, GSG1L, RNF103, RGS3, SKAP1, PDLIM3, FBXW7, BICDL1, CYB5R4, GTPBP2, TTLL7, SLC41A2, TPO, ESAM, EPB41L1, FGD5, PALD1, COL28A1, SGK1, ATP2A2, AHR, STK11, NTF3, ITGA10, CDH5, HEBP2, TAGLN, KAT2B, CRISPLD2, PFKFB3, FMN1, ANKRD33B, CRYM, MYBPC3, PTGS1, MTHFD1L, LPAR1, ZBTB11, RGS5, KCTD20, PBX4, PCSK6, EMC10, TNFRSF21, GPRIN3, FGR, TPRG1, C3, MYOM1, MAP1B, PXDNL, GINS3, ARHGAP45, PDE9A, AKNA, SLC16A10, CCL21, F13A1, TXK, ARHGAP18, ANKRD1, LTBP1, CLEC7A, GPR155, HCK, RYR3, SEMA3D, MITF, MAPK10, FAT3, RIPOR2, MCF2L, STEAP4, FAM149B1, ABHD16A, RSRP1, NKAIN2, SCD, RCOR1, TECRL, SEMA5A, PIGC, SLC7A5, GLOD5, ST6GALNAC5, LARGE1, CREBRF, VSTM4, THBS1, NRG1, MAPK4, ADAMTS9, SLC66A2, TNFAIP8, NTN1, NOTCH2, MID1, SAMD12, TMEM132B, CASQ2, ANKRD44, TBXAS1, ADAM12, RHOJ, APOL6, F3, PTPRM, ADAM28, H2AC6, VIT, ITPRID2, SCN9A, STON2, TMEM135, EPHA7, AIFM2, CALD1, WARS1, PODXL, DSCAML1, KCTD1, RUFY1, PDE4DIP, NRXN3, TXLNB, LANCL3, MME, ABLIM1, ZNF831, DENND4A, ACO1, TPM2, CHL1, NEURL1B, SHISA9, DNAJC6, RASGRF2, PHKB, ANK2, TMEM164, HERC1, PIP4K2A, HAS1, ELN, CFD, APMAP, KAZN, PTGER3, SORL1, OSBPL3, EFEMP1, TRARG1, USH2A, EPAS1, NCK2, CAVIN2, SORBS1, OTULINL, P2RY1, ADRA1A, NEB, TOP1, MYOCD, ANO6, SLC43A2, SPC25, RETREG1, GRAP2, PLEKHG1, PRXL2A, PTPRZ1, PRKCA, APBB1IP, LRRC39, PCBP3, TBX5, CAND2, RTN4RL1, CACNA1C, PYHIN1, CDK18, NCKAP5, GFPT2, TWIST2, TBX20, HMCN1, RASSF2, HTR4, TGFB1, MOGAT1, PPP2R1B, PEAR1, SNTA1, KLB, KCTD8, HDAC5, PC, NALF1, PLSCR4, DENND2A, ENG, TIMP1, MPP3, CRLS1, SEMA3C, NRCAM, USP42, CDH23, ASS1, NOX4, MARCHF1, POSTN, MYO1F, SRGN, MRC2, DYRK1A, PRKCB, SMTN
Column: 41467_2024_54296_MOESM6_ESM.xlsx-GlobalMarkerGenes_V1_clust0_12-Unnamed_1

Paper: PMC11576987 (part 1 of 5)
